Gene lists read by software from the paper's tables and supplementary files (Rummagene). Names were converted to human gene symbols, whatever the organism studied; row order is not kept.

Genes (8): CCND1, CDK1, GAPDH, MYC, SLC1A5, SLC7A11, TCEAL1, TP53I13
Column: CAS-9999-0-s010.docx-0-Supplementary_Table_S2_Primer_sequences_used_for_quantitative_real-time_PCR; CAS-117-2769-s002.docx-0-Supplementary_Table_S2_Primer_sequences_used_for_quantitative_real-time_PCR

Paper: PMC13394672
